Paper: PMC3575792
Gene lists read by software from the paper's tables and supplementary files (Rummagene). Names were converted to human gene symbols, whatever the organism studied; row order is not kept.

Column: gks1456.nxml--Protein; gks1456.nxml--Protein_1
Caption: **Table 2**  Enrichment of top-ranking motifs in ENCODE ChIP-seq dataCTCFELF1GABPNRSFp300Pol2Sin3Ak-20SP1TAF1TCF12USF-1YY1Egr-1PAX5-C20PU.1Rad21RXRASRFHDAC2
Genes (12): SRF, SP1, TAF1, SPI1, HDAC2, YY1, TCF12, ELF1, EP300, RXRA, REST, ATF3

Column: gks1456.nxml--Protein_2
Caption: **Table 2**  Enrichment of top-ranking motifs in ENCODE ChIP-seq dataCTCFELF1GABPNRSFp300Pol2Sin3Ak-20SP1TAF1TCF12USF-1YY1Egr-1PAX5-C20PU.1Rad21RXRASRFHDAC2
Genes (12): CTCF, YY1, TCF12, SP1, TAF1, RXRA, REST, ELF1, SRF, HDAC2, SPI1, EP300
